Source: Rummagene, which extracts columns of genes from supplementary tables. Genes are given as human symbols even where the study used another organism, and not in the table's order.

Genes (8): MMP13, MMP2, MMP10, MMP8, MMP9, MMP7, MMP3, MMP12
Column: PJMS-35-252.nxml--MMP_Type; PJMS-35-252.nxml--Marker
Caption: ROC curve analysis showed that almost all the MMPs had AUC more than 0.500 (**Table-III**)  ROC Curve Analysis for MMPsAUCMMP-1MMP-2MMP-3MMP-7MMP-8MMP-9MMP-10MMP-12MMP-13

Paper: PMC6408633
